Paper: PMC5981448
Gene lists read by software from the paper's tables and supplementary files (Rummagene). Names were converted to human gene symbols, whatever the organism studied; row order is not kept.

Column: 41540_2018_56_MOESM1_ESM.xlsx-Relevant_Genes-Esophageal_Adenocarcinoma
Caption: The miRNA-mediated regulatory network was constructed using a recursive algorithm described in Supplementary Figure **S3**  Supplementary file 6
Genes (33): FHIT, MSR1, WWOX, COX7A2, GSTP1, MUC5AC, MUC6, GAST, PTGS2, RETNLB, RAB11A, MUC2, CDX1, ERBB2, MUC3B, MCM2, CCND1, CTHRC1, ATP4A, CDX2, HTR3C, S100A8, CDKN2A, APC, TP53, ATP12A, AMACR, CNKSR2, FGF1, ASCC1, KRT7, MFRP, KRT20

Column: 41540_2018_56_MOESM1_ESM.xlsx-Relevant_Genes-Prostate_Cancer
Caption: The miRNA-mediated regulatory network was constructed using a recursive algorithm described in Supplementary Figure **S3**  Supplementary file 6
Genes (247): PAK6, CFLAR, ANXA5, EZH2, PRUNE2, BMP4, GNRH1, RB1, EGF, CDC25C, GRP, SLC43A1, EGFR, HRAS, EIF3H, TNFSF10, TRPS1, PTHLH, CDK2, REPS2, MAPK8, TSPY1, RASSF1, TSG101, HYAL1, PLAUR, PDGFD, IGF1, FGFR4, CSAD, MAD1L1, E2F1, AKT1, ALOX12, PAGE4, BCL2L1, BCL2, MSR1, HPN, GDF15, AKR1C4, MCL1, ILK, CCND1, MYC, BRCA1, MTOR, SPDEF, ERG, FASN, AKT2, PSCA, TRPV6, ERBB2, RAF1, SRC, KLK3, MMP7, BGLAP, PIK3CA, EGR1, SRD5A2, TP53, TNFRSF10B, MMP2, HNF1B, FLT4, WDR77, CASP9, GSTP1, GLIPR1, TUSC3, PRAC1, CYP19A1, ENO2, GSTM1, HSP90B1, CREB1, CTNND1, SKP2, TNFRSF10D, KRT5, TERT, PIK3CG, EHBP1, IGF1R, LOX, FAS, CDH3, DMTN, CASP8, MSMB, INS, CAV1, RELA, TCF7L2, PSAT1, TRPM8, HSD17B1, CTSD, KLK2, TNFRSF10A, TRIM68, NKX3-1, CYP1B1, IBSP, SYT7, PTEN, STEAP2, ERBB3, CCN1, SHBG, CTNNB1, PROS1, SLC45A3, ELAC2, TOP1, NFKBIA, GRPR, ETV1, TNFRSF11B, CHEK2, FGF8, MAK, EPHB2, STAT3, KLK10, KRT18, GNRHR, ST14, VEGFC, AGK, BMX, FGFR1, VDR, IGF2, RARB, CDK1, SRD5A1, PDGFRB, MAPK1, FOXO1, FOLH1, CDK4, MSMP, CD164, KRT8, PXN, CLU, MET, PIM1, MMP14, CDH1, NCOA4, POLK, SPP1, XIAP, MCAM, ANO7, CD44, NFKB1, AR, ETS2, FGFR2, CDKN1B, HSP90AA1, IL6R, MXI1, SERPINA3, SERPINB5, MAP2K1, AKR1C3, CYCS, BMP6, RNF14, TMEFF2, PIK3R1, BRCA2, AMACR, TGFA, KLK4, LEF1, EEF1A1, HIP1, MKI67, IKBKB, KRAS, CREB3L4, CRISP3, FGF2, DAB2IP, AKT3, CCNB1, CIP2A, NBN, GRB2, EP300, KLF6, PARP1, ESR2, TGFB1, IGFBP3, ZFHX3, ALOX15B, ALKBH3, CASP7, MAPK3, HOXB13, TNFSF11, CHUK, CDKN3, KLK15, CYP17A1, MMP9, PTK2, GSK3B, JUN, LYVE1, MDM2, BAD, CDKN1A, ITGA6, CDH2, RNASEL, SLC39A1, PTGS2, CASP3, TGFB1I1, E2F3, CREBBP, CHGA, FGF7, KDR, PAWR, TMPRSS2, IGFBP2, PLAU, PDZD2, OR51E2, ESR1, HIF1A, LGALS3, BAX, VEGFA, CD82, BIRC5, ACP3

Column: 41540_2018_56_MOESM1_ESM.xlsx-Relevant_Genes-Breast_Cancer
Caption: The miRNA-mediated regulatory network was constructed using a recursive algorithm described in Supplementary Figure **S3**  Supplementary file 6
Genes (315): CYP1A1, RASSF1, GSTT1, TIMP3, AKAP13, CTSD, CRIPTO, ABCB1, SMAD4, BLTP2, STS, SKP2, CTNNB1, TCF7L2, NF1, CTTN, FGF8, NTRK3, PGR, TOX3, ESR2, GSK3B, MET, GRN, CCND1, ROBO1, CD44, XRCC1, LYVE1, FBLN1, FGF3, CCNG1, PIK3R1, NRG1, BCAR1, KRAS, PTEN, GNRH2, TIMELESS, FHIT, RHOBTB2, TGFB1, ETS1, WWOX, PLAUR, AXIN2, CDH1, APC, PTGS2, BCAS3, PIK3CG, CLCA2, NAT2, CDC42, AKT2, NCOA1, TOP2A, ST18, IRS1, IGF2, HSD17B1, CDK2, EMSY, ATR, SCGB3A1, PLK1, PTK2, KRT19, TFAP2C, AHR, CDKN1B, TNFSF10, GPER1, CYP1B1, CASP3, EPCAM, HDAC4, NCOA6, MMP11, GRB2, CLDN7, WNT10B, CCAR2, CASP8, IGFBP3, NRP1, ITGB3BP, ABCG2, BCL2L1, CYP17A1, BRCA2, AKT1, CEACAM5, CCNE1, TOP1, BCL2, STMN1, AMPH, ING1, BMP1, FOXA1, CYP19A1, ODC1, EGF, CHEK1, MMP9, IGF2R, CAV1, PTHLH, SMAD2, ANKRD30A, EREG, KLK10, BIRC5, PHB1, IGF1, MAPK14, LASP1, VEGFA, HRAS, ABRAXAS1, CA9, CDK7, SCGB2A2, RARB, NQO2, CDK1, TWIST1, PCNA, NME1, FGFR2, BMP6, HMMR, CDK4, STAT1, RBBP8, SLC67A1, AREG, MAPK9, KIF15, RRAS2, MLH1, FLT1, HSPB1, TGFBR2, FGF1, XBP1, CDC25A, RPS6KB1, SNAI2, FBXW7, GRB7, HPR, TRIM25, XRCC3, KRT8, SP1, MYC, CDKN1A, HGF, BEX2, IGF1R, KRT18, PRLR, MSH6, FOXO1, KRT14, ERBB2, FLT4, JUN, MDM2, EPOR, SULT1E1, WNT1, TFF1, BMPR1A, MUC1, BAX, CSF1R, MMP14, GSTP1, TIMP1, MAPK8, STAT3, NCOA3, ARID4B, CCNA2, MRE11, FGF2, TACC1, ETV4, FGF4, EP300, CSF3, MAGED2, TSG101, AURKA, TPD52L2, BRIP1, VEGFD, PRKCA, SRC, CXCL12, CTNND1, RHOA, MMP2, BRMS1, TNF, CCNB2, CDK6, PTPRC, RB1CC1, GPNMB, KDM5B, KDR, NOTCH1, BCAS1, CXCL8, IGFBP2, GREB1, CDH2, ESRRA, ESR1, RAD54L, HEATR6, MSH2, NBN, TNFSF11, TIMP2, TYMP, ST14, PIK3CA, CXCR4, S100A4, PARP1, AKIP1, KIT, IL6, MTA1, HIF1A, MKI67, FASN, GATA3, DNMT3B, GNRH1, CEP85L, ERBB3, MUCL1, E2F1, APOD, CCND3, E2F3, WNT5A, PIK3CB, FGFR4, CHEK2, AXL, MAPK10, PTK6, CCND2, MTOR, SFN, MMP1, NHERF1, MAPK1, MAPK3, CASP9, PAK1, BECN1, GSTM1, FOS, BARD1, HDAC1, HBEGF, KRT5, PIP, CDC27, TGFA, PLAU, PRL, XRCC2, EGFR, PPM1D, RB1, CCNB1, PRDM14, NET1, BRCA1, NOTCH4, DDR1, STAT5B, TGFBR1, TP53, TEK, CDC25B, MST1R, BRMS1L, ERBB4, CSK, RAD51, FGFR1, SERPINB5, STK11, POU4F2, ATM, SHC1, SHBG, PTN, VEGFC, PDGFRB, AR, PALB2, BCAR3, GADD45A, SNCG

Column: 41540_2018_56_MOESM5_ESM.xlsx-Sheet1-Elite_genes_highlighted_in_yellow
Caption: data sources used by MalaCards to imply CRC associations, are listed in Supplementary file **4**  Supplementary file 4
Genes (338): AREG, CFLAR, LEF1, GALNT12, STUB1, CDK1, CEACAM6, HDAC1, MUC4, SP1, MSH6, CYP24A1, HPGD, CDX2, CXCL12, NOS2, SYNE1, EGFR, ITGB1, CDX1, LGALS4, MTA1, ERBB2, MMP11, BCL10, ALOX12, IL6R, PHLPP1, PROM1, VDR, CXCL8, NME1, TP73, HIF1A, GSTP1, CASR, FGF2, TNFRSF9, IL1B, PTGS1, BCL2, DNMT3B, KRT8, CCND1, IGFBP2, MUC6, ANXA5, RAF1, TNS4, MCL1, CHEK1, MAPRE1, CASP8, IFNG, POLE, MPO, JAK1, TGFB3, ALDH1A1, PTPRJ, TGFB1, FZD7, GUCA2B, AKAP12, ST3GAL1, TYMS, CDCP1, VEGFA, LGALS3, ICAM1, ENG, MUC1, TGFB2, GSK3B, NFKB1, TP53, KRAS, PMS1, CACNA1G, MKI67, KRT7, IL2, TMEFF2, BNIP3, MMP14, SMAD7, WNT5A, FASLG, BAK1, BRCA1, TNF, PXN, HRAS, HLTF, RPS6KB1, STAT3, IGF2, CYP1A1, CYP3A4, CHEK2, MT-ND1, GCNT3, CEACAM1, SOCS1, KLF5, TGFBR1, TOP1, DCC, POU2AF3, FBXW7, ERBB3, MTHFD1, PDGFRL, CASP7, AKT1, GPX2, APC, PIK3CA, CDKN1A, GUCA2A, PTPN12, UGT1A1, NAT2, XRCC1, FLT1, RHOA, PLA2G2A, PTGER2, IL6, HGF, FN1, TERT, MYC, IGF1, MAPK8, FOS, SERPINB5, BCL2L1, BAX, WNT2, ST6GAL1, VEGFC, SMAD2, AMACR, TIMP1, CASP9, PKM, CYP1A2, TGFA, STK11, PARP1, HSP90AA1, KRT18, CD44, CTNNB1, THBS1, FZD10, CXCR4, TNFSF10, VEGFD, FLT4, KRT20, ACSL5, MCC, RARB, MAP2K1, ODC1, CSK, SMAD4, PPARD, DNMT1, PDCD4, LGR5, PTPN13, KRT19, CDK4, ANTXR1, SFRP2, RUNX3, OGG1, RAD54B, MET, TIAM1, CDKN1B, TNFRSF10A, TNFRSF10B, RASSF1, TFF3, MSH2, TLR9, EPHB2, CCKBR, E2F4, ENPP7, GRPR, S100A4, GSTM1, RNF43, PHLPP2, SRC, CDH13, CCNA2, CEACAM5, DPYD, SERPINB2, IRS1, PTK2, WNT3A, COX5A, HNF4A, BIRC5, TLR5, CCNB1, TCF7L2, NTS, CSE1L, SULT1A1, CDKN2A, MUC2, SMAD3, TCF3, CYCS, GSTT1, DDIT3, WNT1, GAST, RECK, RET, PLAUR, IFNA2, CRIPTO, TIMP3, PLAU, JUN, TNFRSF1A, MAPK14, TGFBR2, BUB1B, CTNNA1, PPP2R1B, TCF4, EXO1, GNAS, ZEB2, EGF, LGALS3BP, FGFR3, FPGS, MDM2, MMP7, CTSD, WRN, MUTYH, EP300, DDX53, PTEN, E2F1, UMPS, CTSB, ABCC1, MUC5AC, NF1, FASN, BUB1, CASP3, GUCY2C, WIF1, KDR, ERCC1, TYMP, MACC1, HSPA5, PCNA, FLCN, CCND2, IGFBP7, GDF15, BRCA2, POLD1, UGT1A6, FZD6, ABCG2, MUC12, AXIN1, MAPK3, PTGS2, AXIN2, KLF4, LRP6, IFNA1, NTN1, NQO1, TLR4, CEACAM7, ESR2, TLR2, MAPK1, NAT1, CDK2, MT-CO1, MUC3A, FHIT, IGFBP3, MGMT, PTGER4, MMP9, MLH3, TIMP2, PMS2, CDH1, ABCB1, AURKA, ZEB1, PIK3R1, SELE, TCF7, XIAP, PPARG, FAS, IGF2R, MMP1, CEACAM3, EPCAM, PSG2, HDAC9, BMP6, IGF1R, MMP2, DLC1, STAT1, FUT3, DVL1, MTHFR, BRAF, CAV1, NRAS, MSH3, MLH1
